Source: Rummagene, which extracts columns of genes from supplementary tables. Genes are given as human symbols even where the study used another organism, and not in the table's order.

Genes (5): FCGR3A, GATA2, IRF8, MCM4, RTEL1
Column: fimmu-07-00545.nxml--Gene
Caption: This latter category has been reviewed by a number of authors in recent years (**1**)  Human NK cell deficiencies and their effect on NK cell subsets, function, and proliferationGATA2IRF8MCM4RTEL1FCGR3A

Paper: PMC5133264
